Paper: PMC7265345 (part 1 of 9)
Source: Rummagene, which extracts columns of genes from supplementary tables. Genes are given as human symbols even where the study used another organism, and not in the table's order.

Column: 41598_2020_Article_65638.nxml--Gene_ID
Caption: and intron retention were affected similarly upon exposure to radiation (Supplementary Table S6). At T**2**  Splicing regulators showing changes in expression 24 hours post-radiation. Factors showing an increase in the expression are shown in bold, while factors showing a decrease in the expression are represented in italicAHNAK2ESRP1LGALS3NOVA2SNRPNALYREFDDX39AGEMIN4HNRNPLLSM2MAGOHBPPIHRBMXSNRPD1SNRPESRSF2SRSF3TTF2
Genes (18): AHNAK2, ALYREF, DDX39A, ESRP1, GEMIN4, HNRNPL, LGALS3, LSM2, MAGOHB, NOVA2, PPIH, RBMX, SNRPD1, SNRPE, SNRPN, SRSF2, SRSF3, TTF2

Column: 41598_2020_65638_MOESM5_ESM.xlsx-1_FOX_M1-Gene
Caption: Supplementary Table S5
Genes (1991): AAAS, AAK1, AATF, ABCA4, ABCF1, ABCG8, ABHD12B, ABHD4, ABHD8, ABI1, ABL1, ABLIM3, ABTB1, ABTB3, ACADSB, ACBD6, ACLY, ACOT4, ACSL4, ACTL6A, ACTMAP, ADAMTS6, ADAMTS7, ADAP1, ADAT3, ADNP, ADRB2, ADRB3, AFG2A, AFG2B, AFTPH, AGBL5, AGMAT, AGRN, AIFM3, AIMP2, AK5, AKAP11, AKR1C1, AKTIP, ALDH18A1, ALDH2, ALG3, ALG6, ALG9, ALKBH2, AMACR, AMD1, AMIGO1, AMIGO3, AMMECR1, AMMECR1L, AMN1, AMPD3, AMY2A, ANGPTL2, ANGPTL5, ANK2, ANKRD2, ANKRD29, ANKRD30B, ANKRD34C, ANP32B, ANXA11, ANXA3, ANXA7, AP1AR, AP3M1, AP4S1, APEX2, APH1A, APOBEC3B, AQP3, ARAF, ARHGAP11A, ARHGAP11B, ARHGAP17, ARHGAP19, ARHGAP24, ARHGAP26, ARHGAP31, ARHGEF33, ARL1, ARL5C, ARL6, ARL6IP5, ARL6IP6, ARL8B, ARPP19, ARRB1, ASB2, ASCC2, ASF1B, ASPM, ATAD2, ATAD3A, ATAD5, ATF7IP2, ATL1, ATP13A1, ATP1B1, ATP2B1, ATP2C1, ATP4A, ATP5MK, ATP6AP2, ATP6V0A2, ATP6V0D1, ATP6V1A, ATP6V1B2, ATP6V1C1, ATP6V1D, ATP6V1E1, ATP6V1H, ATP8A2, ATRIP, ATRNL1, AUH, AURKA, AURKB, AVPI1, AXIN1, B3GALT6, B3GNT2, B3GNT4, B4GALT2, BANP, BARD1, BARHL1, BAZ1A, BAZ1B, BBS7, BCAN, BCL2L11, BCL2L2, BCO2, BDNF, BEND3, BEX4, BEX5, BIN1, BIRC5, BLM, BLMH, BLOC1S2, BLTP3B, BMP1, BMPR2, BRCA1, BRCA2, BRIP1, BRIX1, BRME1, BSCL2, BSPRY, BTBD10, BTBD8, BTG3, BUB1, BUB1B, BUD13, BYSL, C14orf93, C17orf107, C18orf54, C19orf33, C1D, C1QL3, C1QTNF6, C1orf115, C1orf216, C1orf226, C21orf58, C2orf15, C2orf68, C2orf69, C4orf46, C4orf50, C5orf34, CA11, CA4, CAB39, CABLES2, CACNA1C, CACNA1F, CACNA2D3, CACNB2, CACNB4, CAD, CALHM1, CALM1, CALML3, CALN1, CAMK1, CAMK1G, CAMK2A, CAMK2G, CAMK2N1, CAMKK1, CAMKK2, CAMTA2, CAPN5, CARHSP1, CASK, CASP2, CBLL1, CBX1, CBX2, CBX5, CBX7, CBX8, CCBE1, CCDC137, CCDC138, CCDC14, CCDC15, CCDC150, CCDC18, CCDC28A, CCDC28B, CCDC34, CCDC6, CCDC68, CCDC69, CCDC77, CCDC85A, CCDC88B, CCDC92, CCDC97, CCHCR1, CCK, CCL28, CCNA2, CCNB1, CCNB2, CCNDBP1, CCNE1, CCNE2, CCNF, CCNJL, CCNY, CCPG1, CCR9, CCT5, CD101, CD163L1, CD177, CD244, CD276, CD320, CD47, CD55, CD99L2, CDC20, CDC23, CDC25A, CDC25B, CDC25C, CDC42SE2, CDC45, CDC6, CDC7, CDCA2, CDCA3, CDCA4, CDCA5, CDCA7, CDCA7L, CDCA8, CDH24, CDH26, CDH9, CDK1, CDK2, CDK4, CDKAL1, CDKL2, CDKN2C, CDKN3, CDS1, CDT1, CENPA, CENPB, CENPE, CENPF, CENPH, CENPI, CENPK, CENPL, CENPM, CENPN, CENPO, CENPP, CENPW, CEP135, CEP152, CEP55, CEP72, CEP78, CERT1, CH25H, CHAF1A, CHAF1B, CHCHD3, CHCHD7, CHD4, CHD7, CHEK1, CHEK2, CHFR, CHIC1, CHMP1B, CHN1, CHP2, CHRNA2, CHST1, CHST12, CHST14, CHST15, CHTF18, CHUK, CIDEA, CIP2A, CISD1, CKAP2, CKAP2L, CKMT2, CKS1B, CKS2, CLCN4, CLDN16, CLEC4G, CLIP2, CLIP4, CLN3, CLRN2, CLSPN, CLTC, CLUL1, CMAS, CMTM1, CMTM3, CNGB1, CNNM3, CNOT10, CNOT3, CNOT6, CNST, CNTLN, CNTN4, CNTNAP1, CNTROB, COG4, COL4A1, COL4A2, COPG2, COPS7B, COQ10B, CORO1A, CPAP, CPEB1, CPEB3, CPNE2, CPNE9, CPO, CPSF3, CPXM1, CR2, CREB3L3, CREBL2, CREG1, CREG2, CRELD1, CRH, CRHBP, CRHR2, CRIM1, CRTC3, CRYGN, CRYZL1, CSE1L, CSNK1E, CSPG4, CSRP1, CSTF2, CTCF, CTNNAL1, CTNNBL1, CTPS2, CTU1, CUEDC1, CXCL14, CXXC1, CYB561, CYGB, CYLD, CYP11A1, CYP1A1, CYP1B1, CYP2C18, CYP46A1, CYP4A11, CYP4F11, CYP4X1, CYP4Z1, CYREN, CYRIA, DARS2, DAXX, DBF4, DBF4B, DBN1, DBP, DBR1, DCAF12, DCAF13, DCAF15, DCAF6, DCAF7, DCAF8, DCHS1, DCLRE1B, DCPS, DDHD2, DDX11, DDX23, DDX31, DDX49, DDX52, DDX56, DEDD, DEFB131A, DEGS2, DEK, DENND2A, DENND3, DENND4A, DEPDC1, DEPDC1B, DGKE, DHFR, DHODH, DHRS13, DHX15, DHX8, DHX9, DIAPH1, DIAPH3, DIO2, DIPK2A, DIXDC1, DKC1, DLEU7, DLG2, DLG4, DLGAP2, DLGAP5, DMKN, DMXL1, DNA2, DNAAF9, DNAJA4, DNAJB11, DNAJB14, DNAJB5, DNAJC12, DNAJC21, DNAJC27, DNAJC6, DNAJC9, DNAL1, DNMT1, DNMT3B, DOLPP1, DONSON, DOT1L, DPF2, DPH2, DPM2, DPP3, DPYS, DRD1, DRD5, DSCC1, DSEL, DSN1, DTL, DTYMK, DUS3L, DUSP22, DUSP3, DVL2, DVL3, DYNC2I2, E2F1, E2F2, E2F7, E2F8, EBF4, ECT2, EDARADD, EDC3, EEFSEC, EEPD1, EFNA2, EFNB1, EFR3A, EFTUD2, EGR3, EGR4, EHD3, EHMT1, EI24, EIF2AK1, EIF2B1, EIF3B, EIF4A2, EIF4A3, EIF4E1B, EIF4E3, EIF4EBP1, ELAPOR1, ELAVL1, ELF2, ELL2, ELMOD1, ELN, ELOVL7, EME1, EMILIN3, EMX1, ENDOU, ENPEP, ENPP5, ENTPD3, ENTPD6, ENTR1, EPB41L1, EPB41L3, EPB41L5, EPHA6, EPHA8, EPHB2, EPHB3, EPHB6, EPHX4, EPN3, EPS15, ERAL1, ERC2, ERCC6L, ERF, ERI1, ERLEC1, ESCO2, ESPL1, ESYT3, ETS2, ETV1, EXD1, EXO1, EXOSC10, EXOSC9, EZH2, F2R, FABP3, FADS6, FAIM2, FAM110A, FAM111A, FAM111B, FAM131A, FAM153A, FAM171B, FAM174A, FAM174B, FAM76B, FANCA, FANCB, FANCC, FANCD2, FANCE, FANCG, FANCI, FANCM, FASTKD4, FBL, FBN3, FBXL12, FBXL15, FBXL17, FBXL2, FBXO2, FBXO40, FBXO43, FBXO44, FBXO5, FBXO9, FBXW7, FBXW8, FEN1, FGD1, FGF7, FGFBP3, FGFR1OP2, FHDC1, FHIP2A, FIBIN, FIG4, FIGNL1, FIRRM, FKBP10, FKBP7, FKBP8, FLT3, FMN1, FNDC8, FOXD3, FOXM1, FOXN4, FOXP1, FPGS, FREM2, FRMD8, FRMPD4, FSAF1, FSCN1, FSCN3, FSHB, FSHR, FSTL5, FTSJ3, FUS, FUT1, FYRD1, G3BP1, G3BP2, GAB1, GABARAPL1, GABPB1, GABRA1, GABRA5, GABRA6, GABRB2, GABRG3, GALNT6, GALNTL5, GALNTL6, GANAB, GAR1, GART, GAS2L3, GATAD2A, GCC2, GCNT4, GDA, GDE1, GDF2, GEMIN4, GEMIN5, GEN1, GFER, GFOD1, GGH, GHITM, GINS1, GINS2, GINS3, GINS4, GIPC2, GJB6, GJC1, GLCCI1, GLE1, GLIPR2, GLIS2, GLP2R, GLS, GLS2, GLT1D1, GLUL, GMNN, GMPS, GNAI3, GNAL, GNB2, GNL2, GNL3L, GNPTAB, GOLGA6L1, GOLGA6L6, GOT1, GPC2, GPR101, GPR143, GPR148, GPR149, GPR155, GPR161, GPR52, GPR6, GPR68, GPR78, GPSM2, GPX7, GRAMD1B, GRB2, GRIN2A, GRIN3A, GRM1, GSTO2, GSX1, GTF2IRD1, GTF2IRD2, GTF3C2, GTF3C5, GTSE1, GUCA1C, H1-10, H2AC11, H2AX, H2AZ1, H2AZ2, H2BC9, H3-3A, H3C2, H3C7, HAND2, HAS1, HASPIN, HAT1, HAUS1, HAUS5, HAUS6, HAUS8, HBQ1, HCN1, HDAC1, HDAC11, HDGF, HDHD5, HELLS, HEPH, HERC3, HERC4, HES6, HIGD1A, HIP1, HIPK4, HIRIP3, HJURP, HK1, HLF, HMG20B, HMGB2, HMGB3, HMGCLL1, HMGN1, HMGN2, HMGXB4, HMMR, HNF4A, HNRNPA0, HNRNPA1, HNRNPA1L2, HNRNPA2B1, HNRNPAB, HNRNPD, HNRNPF, HNRNPH1, HNRNPK, HNRNPL, HNRNPM, HNRNPR, HNRNPU, HNRNPUL1, HOOK1, HOXA2, HOXC4, HOXD3, HP1BP3, HPCAL1, HPRT1, HRH2, HROB, HS3ST2, HS3ST4, HSD11B1, HSD11B2, HSD17B10, HTR1A, HTR1E, HTR2A, HTR2C, HTR3A, HTR3B, HTR4, HTR7, HYAL2, HYCC2, IDH1, IDH2, IDH3A, IDS, IFT81, IGF1, IGF2BP3, IGFBP2, IGSF9, IL12RB2, IL1A, IL34, IL36R, ILF2, ILF3, IMPDH2, INAVA, INCENP, ING1, ING3, INPP4A, INPP5F, INPP5J, INTS12, INTS15, INTS4, INTS5, INTS7, INTS8, INTS9, IPCEF1, IPO4, IPO9, IQCJ, IQGAP2, IQGAP3, IQSEC2, IRAG1, IRAG2, IRX5, ISCU, ISG20L2, ISL2, ITFG1, ITM2B, ITPR1, ITPRIPL1, ITSN2, JAZF1, JPH1, KALRN, KARS1, KBTBD2, KCNA4, KCNAB1, KCNAB2, KCNC3, KCNG3, KCNJ1, KCNK1, KCNK4, KCNMA1, KCNQ3, KCNS2, KCNV1, KCTD15, KCTD4, KCTD5, KDELR2, KDM1A, KDM2B, KDM4A, KHDRBS1, KHSRP, KIAA0513, KIAA1217, KIAA1958, KIF11, KIF12, KIF14, KIF15, KIF17, KIF18A, KIF18B, KIF20A, KIF20B, KIF22, KIF23, KIF24, KIF2C, KIF4A, KIF4B, KIF7, KIFAP3, KIFC1, KLF4, KLHDC1, KLHL1, KLHL13, KLHL2, KLHL25, KLHL38, KLK10, KLK5, KLK7, KNDC1, KNTC1, KPNA2, KPNB1, KRI1, KRT1, KRT222, KRT3, KRT31, KRT33B, KRT81, KRT86, LAMC1, LAPTM4B, LARP6, LAS1L, LBR, LCN15, LDHD, LDLRAD3, LEMD2, LGI1, LHFPL5, LHX6, LIG1, LIG3, LIG4, LIMA1, LIMD1, LIN9, LIPH, LIX1L, LMBRD1, LMNB1, LMNB2, LOXHD1, LPA, LPAR3, LPCAT4, LPO, LRP5, LRRC2, LRRC45, LRRC59, LRRC7, LRRK1, LRRN1, LRWD1, LUC7L2, LUZP1, LYAR, LYNX1, LYSMD2, MACROH2A1, MAD1L1, MAD2L1, MAD2L2, MAGED1, MAGED4, MAGED4B, MAL2, MAML1, MAML2, MAN1A1, MANF, MAP2K1, MAP2K4, MAP3K1, MAP7, MAP7D2, MAPK3, MAPK7, MAPK9, MAPRE1, MAPRE3, MARCHF11, MARCHF2, MARCKSL1, MAS1, MAST3, MASTL, MATK, MAZ, MBD3, MBLAC2, MBNL1, MBNL2, MBTD1, MCF2, MCHR2, MCM10, MCM2, MCM3, MCM4, MCM5, MCM6, MCM7, MCM8, MCPH1, MDC1, MDFI, MDH1, MDK, ME1, MED12, MED14, MED17, MED20, MED22, MEF2A, MEF2C, MELK, MEN1, MEPCE, MEPE, MEX3A, MEX3C, MEX3D, MFAP3L, MFSD6, MGAT4A, MICAL2, MIDN, MINK1, MISO1, MKI67, MKS1, MLH1, MLXIPL, MMD, MMP15, MMP2, MMP3, MND1, MNX1, MOAP1, MOGS, MORC4, MORF4L1, MOS, MOSMO, MOSPD3, MOV10L1, MPHOSPH9, MPP1, MPP7, MPPE1, MRAS, MRO, MRTFB, MSH2, MSH5, MSH6, MSI1, MTA2, MTBP, MTHFD1, MTMR12, MTMR6, MTMR7, MTUS2, MUTYH, MXD3, MYADML2, MYB, MYBL1, MYBL2, MYCBP2, MYH13, MYL2, MYO9B, N4BP2L1, NAA38, NAGPA, NAP1L2, NAP1L3, NAP1L5, NAPB, NAPG, NASP, NAV3, NCAPD2, NCAPD3, NCAPG, NCAPG2, NCAPH, NCBP1, NCDN, NCEH1, NCOA5, NCOA7, NDC80, NDE1, NDEL1, NDFIP1, NDFIP2, NDUFA5, NDUFB8, NEBL, NECAB1, NECAP1, NEDD1, NEFH, NEIL3, NEK2, NES, NEURL1B, NFATC2IP, NFIX, NGRN, NHLRC1, NID1, NIPA1, NIPAL2, NIPAL3, NIPSNAP3B, NKIRAS1, NKIRAS2, NKRF, NME4, NMT1, NOC4L, NOL10, NOL11, NONO, NOP14, NOP2, NOP56, NOP58, NOTCH1, NOX4, NPAS2, NPBWR1, NPFFR1, NPHS1, NPTN, NR2C2AP, NRAP, NRAS, NRF1, NRIP3, NRM, NSD2, NSF, NT5DC1, NT5DC2, NUAK1, NUDT1, NUDT14, NUDT18, NUF2, NUP107, NUP155, NUP160, NUP188, NUP205, NUP210, NUP35, NUP62, NUP85, NUP93, NUP98, NUSAP1, NVL, NWD1, OAT, OBSL1, OCA2, OCIAD1, ODC1, ODF2, OGDHL, OIP5, OLFM3, OMP, OPALIN, OPN4, OPRK1, OPRL1, OPRM1, OPTN, OR10G7, OR14I1, OR2L13, OR2T33, OR2T6, OR2W3, ORAI1, OSBPL1A, OSTF1, OTUD1, OXR1, P2RY13, P2RY2, PA2G4, PABPC1L2A, PACSIN1, PAFAH1B3, PAICS, PAK1, PAK4, PAK6, PALB2, PARM1, PARP1, PASK, PATL1, PATZ1, PAXIP1, PBK, PCDHGC3, PCDHGC4, PCGF2, PCGF5, PCLAF, PCMT1, PCMTD1, PCNA, PDAP1, PDCL, PDE1A, PDE1B, PDHX, PDIA4, PDK2, PDP1, PDXK, PEBP1, PELI3, PEX11B, PEX5L, PFAS, PGAP6, PGD, PGM2L1, PGR, PHACTR4, PHAF1, PHC1, PHC2, PHETA1, PHF12, PHF19, PHF2, PHF6, PHF8, PHYHIP, PIAS4, PIF1, PIGW, PIK3IP1, PIMREG, PINK1, PINX1, PIP5K1B, PJA2, PKD2L1, PKMYT1, PKN1, PKN3, PLA2G4C, PLCH1, PLCXD3, PLD3, PLEKHA1, PLEKHA3, PLEKHB2, PLEKHG2, PLEKHH3, PLIN1, PLK1, PLK4, PLOD3, PLXNA3, PNKD, PNMA5, PNPLA5, POC1A, POGK, POGLUT2, POLA1, POLA2, POLD1, POLD2, POLD3, POLE, POLE2, POLG2, POLQ, POLR1B, POLR2D, POLR3D, POM121C, POMC, POP1, POPDC3, POU3F3, PPIP5K1, PPM1A, PPM1D, PPM1G, PPM1H, PPM1N, PPP1R14B, PPP1R2, PPP3CA, PPP3CB, PPP3R1, PPP4C, PPP4R1, PPP4R4, PRB2, PRC1, PREPL, PRICKLE2, PRIM1, PRIM2, PRKACB, PRKAG2, PRKAR1A, PRKCB, PRKCD, PRKCG, PRKCSH, PRKD1, PRKD2, PRKDC, PRKN, PRMT6, PRNP, PROKR2, PRPF38A, PRPF4, PRPH2, PRR11, PRR14, PRR3, PRRC1, PRRT1, PRRT3, PRSS3, PSKH1, PSMC3IP, PSMD11, PSME3, PTBP1, PTCD1, PTEN, PTER, PTGDS, PTK2B, PTK7, PTMS, PTN, PTP4A3, PTPRM, PTPRR, PTTG1, PUS7, PVALB, PXMP2, PYCR1, PYDC1, PYROXD1, QDPR, QSER1, RAB11FIP1, RAB11FIP2, RAB11FIP5, RAB18, RAB37, RAB40B, RAB4B, RAB6A, RAB6C, RABGAP1L, RACGAP1, RAD18, RAD51, RAD51AP1, RAD54B, RAD54L, RAF1, RAI14, RALB, RALY, RANBP1, RAP1GDS1, RAPGEF3, RAPGEF5, RARA, RASGRF2, RASSF5, RAVER1, RBBP4, RBBP8, RBKS, RBL1, RBM10, RBM11, RBM12, RBM14, RBM15B, RBM22, RBM28, RBM4, RBM8A, RBMX, RBP4, RCAN2, RCC1, RCC2, RCE1, RCOR2, RDH12, RDM1, RECQL4, REEP4, REEP5, RELA, REPIN1, REPS2, RESP18, REXO4, RFC2, RFC3, RFC4, RFC5, RFPL2, RFT1, RFWD3, RGL1, RGPD4, RGS14, RGS4, RHBDF1, RIPOR2, RMI1, RNASEH2A, RNF103, RNF11, RNF122, RNF212, RNF216, RNF26, RNF40, RNF43, RNF6, RP2, RP9, RPA1, RPIA, RPS2, RPS6KA4, RPUSD1, RRM1, RRM2, RRP1B, RRP9, RSBN1L, RSPO3, RTKN2, RTN1, RTN4, RTN4RL1, RUFY2, RUMY1, RUMY2, RUMY4, RUNDC3B, RUVBL1, RXFP1, RXFP3, RYR2, S100A1, S100A14, S1PR2, SAAL1, SAC3D1, SACK1D, SACM1L, SAE1, SALL3, SAMD1, SAMD12, SAP130, SARM1, SART3, SASS6, SBK1, SCAMP1, SCARF2, SCG5, SCLT1, SCLY, SCML2, SCN1B, SCN2A, SCN2B, SCOC, SCRIB, SDR16C5, SEC61A1, SEC62, SELE, SEMA4A, SENP1, SEPHS1, SEPTIN4, SERINC1, SERINC3, SERPINA10, SERPINB7, SERPINF1, SERPINH1, SERPINI1, SESN1, SET, SETD3, SETD5, SETDB1, SETDB2, SF1, SF3A2, SF3A3, SF3B2, SF3B3, SF3B4, SFMBT1, SFPQ, SFT2D3, SGIP1, SGMS1, SGPP1, SGTB, SH2B2, SH2D1B, SH2D5, SH3BGRL2, SH3BP4, SH3BP5, SH3GL1, SH3GLB2, SH3RF2, SH3TC2, SHCBP1, SHE, SHMT2, SHOC2, SHOX2, SIGIRR, SIRPA, SIRPB1, SIRT5, SKA1, SKA2, SKA3, SKP2, SLC12A5, SLC12A9, SLC13A2, SLC19A1, SLC1A2, SLC22A10, SLC22A8, SLC22A9, SLC24A2, SLC24A4, SLC25A10, SLC25A12, SLC25A13, SLC26A8, SLC2A12, SLC2A4, SLC35A4, SLC35B1, SLC35B2, SLC35F3, SLC38A12, SLC38A8, SLC39A12, SLC39A6, SLC39A7, SLC3A1, SLC43A3, SLC46A2, SLC4A10, SLC4A1AP, SLC4A2, SLC5A7, SLC5A8, SLC6A15, SLC6A17, SLC6A20, SLC6A5, SLC6A7, SLC7A4, SLC9A2, SLC9A6, SLCO4C1, SLU7, SMAD4, SMAD5, SMARCB1, SMARCC1, SMARCD1, SMARCE1, SMC1A, SMC2, SMC4, SMC6, SMIM43, SMO, SMPD4, SMPX, SNAI3, SNCA, SNCG, SNF8, SNPH, SNRNP200, SNRNP40, SNRPA, SNRPD3, SNRPN, SOX11, SOX12, SOX2, SOX4, SP4, SPACDR, SPAG5, SPATA7, SPC24, SPC25, SPIN4, SPINDOC, SPINT2, SPNS1, SPNS3, SPOCK2, SPOCK3, SPRR2G, SPRYD3, SPSB4, SRBD1, SRM, SRR, SRRM5, SRRT, SSRP1, SST, SSTR3, SSTR4, ST6GALNAC6, STAG1, STAM, STAMBPL1, STAR, STAT4, STEAP2, STIL, STK32B, STK38, STN1, STOM, STOML1, STS, STT3A, STX10, STX2, STX3, STX7, STXBP5, STYK1, SUCLA2, SULT1A1, SUV39H1, SUV39H2, SUZ12, SV2B, SV2C, SYCE1, SYCE2, SYDE1, SYN2, SYNCRIP, SYNGR1, SYNJ1, SYNPO2, SYNPR, SYT10, SYTL2, TACC1, TACC3, TACR2, TACR3, TAF4, TAF5L, TAFA2, TAFA4, TAMALIN, TANC1, TARDBP, TARS1, TASP1, TBC1D8, TBC1D9, TBX2, TCEAL1, TCERG1L, TCF12, TCF19, TCF3, TCF7L1, TDP2, TDRD9, TEAD1, TEDC1, TEDC2, TEF, TERT, TEX10, TEX2, TFAP4, TGFB1I1, TGIF1, TGIF2, TGS1, THEMIS, THG1L, THOC6, THRB, TIAM1, TIGD5, TIMCC, TIMELESS, TINAG, TIPE3, TIPIN, TJP3, TK1, TLCD3A, TLCD4, TM2D3, TM6SF1, TMC5, TMEM11, TMEM131L, TMEM144, TMEM14A, TMEM201, TMEM38A, TMEM39B, TMEM79, TMEM97, TMPO, TMUB1, TNFRSF19, TNFSF12, TNFSF13, TNFSF9, TNIP3, TNNT2, TNRC18, TOLLIP, TOMM20, TOP1MT, TOP2A, TOP3A, TOPBP1, TP53, TP53I13, TP73, TPD52, TPD52L1, TPH2, TPK1, TPRG1L, TPX2, TRA2B, TRAF2, TRAF4, TRAF7, TRAFD1, TRAIP, TRAPPC6B, TRHDE, TRIB2, TRIM23, TRIM24, TRIM26, TRIM27, TRIM28, TRIM54, TRIML2, TRIOBP, TRIP13, TROAP, TRPM2, TRPM6, TRRAP, TRUB1, TSNAX, TSPAN1, TSPAN19, TSPYL1, TSPYL2, TSPYL5, TTC22, TTC31, TTC33, TTC39A, TTF2, TTK, TUBA4A, TUBB, TUBG1, TULP3, TUT4, TYMS, TYRP1, U2AF1, U2AF2, UBAP2L, UBE2B, UBE2C, UBE2I, UBE2K, UBE2S, UBE2T, UBE2W, UBIAD1, UBR3, UBTD2, UBXN2A, UCK2, UCN3, UGP2, UHRF1, UIMC1, UMPS, UNC13C, UNG, UNK, UPP2, UQCRB, URB2, USP1, USP13, USP21, USP25, USP28, USP3, USP39, USP42, UTP20, VAMP2, VAMP4, VANGL2, VARS1, VEZF1, VIP, VIPR1, VMA22, VPS25, VPS37B, VRK1, VSIG10, VSTM2L, VTI1B, WBP2, WDHD1, WDR18, WDR3, WDR37, WDR4, WDR46, WDR5, WDR62, WDR7, WDR76, WDR77, WEE1, WFDC10A, WIF1, WNT2, WNT2B, WRAP53, WRN, XK, XKR5, XPO5, XRCC1, XRCC2, XRCC3, XRCC5, XRN2, YBX1, YES1, YPEL2, YPEL3, YPEL4, YPEL5, YWHAB, YWHAH, YWHAZ, ZBED4, ZBTB12, ZBTB17, ZBTB2, ZBTB35, ZBTB38, ZBTB39, ZBTB5, ZBTB7A, ZBTB8B, ZBTB9, ZC3H18, ZC3HC1, ZEB1, ZFAND1, ZFYVE28, ZIK1, ZKSCAN5, ZMYM1, ZMYND19, ZNF107, ZNF16, ZNF2, ZNF20, ZNF200, ZNF205, ZNF207, ZNF212, ZNF22, ZNF227, ZNF282, ZNF286A, ZNF3, ZNF300, ZNF311, ZNF326, ZNF365, ZNF367, ZNF384, ZNF385B, ZNF398, ZNF408, ZNF428, ZNF43, ZNF462, ZNF473, ZNF480, ZNF483, ZNF532, ZNF541, ZNF548, ZNF559, ZNF598, ZNF599, ZNF608, ZNF620, ZNF664, ZNF672, ZNF682, ZNF687, ZNF706, ZNF74, ZNF764, ZNF768, ZNF775, ZNF777, ZNF831, ZNF85, ZNF853, ZNF862, ZNF90, ZNF92, ZNF93, ZSCAN21, ZSCAN22, ZSWIM4, ZW10, ZWILCH, ZWINT

Column: 41598_2020_65638_MOESM5_ESM.xlsx-2_E2F1-Gene
Caption: Supplementary Table S5
Genes (1119): AAAS, AATF, ABI1, ACADSB, ACAP3, ACAT2, ACD, ACSL4, ACTMAP, ACTR5, ADNP, ADRM1, AFG2A, AFTPH, AIF1, AKAP10, AKTIP, ALG6, ALG9, AMACR, AMH, AMIGO3, ANAPC2, ANKLE1, ANKRD13B, ANP32B, ANXA4, ANXA7, ARHGAP11A, ARHGAP11B, ARHGAP33, ARL1, ARL6IP5, ARL6IP6, ARL8B, ARLN, ASAH1, ASB8, ASF1B, ASPM, ASXL1, ATAD2, ATAD3A, ATAD5, ATF7IP2, ATP2C1, ATP6AP2, ATP6V1A, ATP6V1B2, ATP6V1C1, ATP6V1D, ATP6V1E1, ATP6V1H, ATP8B4, ATRIP, ATXN2L, ATXN7L2, AUH, AURKA, AURKB, AXIN1, B3GNT2, B4GALT2, BARD1, BAZ1A, BBS12, BCOR, BEND3, BHLHE41, BIN2, BIRC5, BLMH, BLOC1S2, BLTP3B, BOP1, BRCA1, BRCA2, BRD3, BRIP1, BRME1, BRPF1, BTBD1, BUB1, BUB1B, BUB3, BUD13, BYSL, C14orf93, C18orf54, C1D, C1QTNF2, C1orf159, C1orf35, C21orf58, C4orf46, C5orf34, CAB39, CAB39L, CABLES2, CARHSP1, CASK, CASP2, CBX1, CBX2, CBX7, CCDC137, CCDC138, CCDC14, CCDC142, CCDC15, CCDC150, CCDC18, CCDC28A, CCDC69, CCDC91, CCHCR1, CCL20, CCNA2, CCNB1, CCNB2, CCNDBP1, CCNE1, CCNE2, CCNF, CCNJL, CCPG1, CD177, CD302, CD47, CD59, CDADC1, CDC20, CDC25A, CDC25B, CDC25C, CDC42BPG, CDC42SE2, CDC45, CDC6, CDC7, CDCA2, CDCA3, CDCA4, CDCA5, CDCA7, CDCA7L, CDCA8, CDH24, CDK1, CDK2, CDK4, CDK5RAP2, CDKAL1, CDKN2A, CDKN3, CDR2L, CDT1, CENPA, CENPB, CENPE, CENPF, CENPH, CENPI, CENPK, CENPL, CENPM, CENPN, CENPO, CENPP, CENPW, CEP152, CEP55, CEP72, CEP78, CERT1, CHAF1A, CHAF1B, CHCHD7, CHD7, CHEK1, CHEK2, CHERP, CHFR, CHRNA5, CHST15, CHTF18, CHURC1, CIP2A, CKAP2, CKAP2L, CKS1B, CKS2, CLEC9A, CLIP4, CLSPN, CLTC, CMAS, CMTM1, CNGB1, CNNM3, CNOT10, CNOT3, CNOT6, CNTFR, CNTLN, CNTROB, COL9A1, COPS2, COQ10B, CPAP, CPSF1, CPSF7, CPXM1, CREB3L4, CREBL2, CREG1, CRIM1, CRYZL1, CSE1L, CSNK1E, CSTF2, CTCF, CTNNBL1, CXCL14, CXXC1, CYBRD1, CYP1B1, DAXX, DAZAP1, DAZAP2, DBF4, DBF4B, DBN1, DCAF15, DCAF6, DCHS1, DCLRE1B, DCPS, DDX11, DDX49, DEK, DENND10, DENND3, DENND4A, DEPDC1, DEPDC1B, DGCR8, DHFR, DHODH, DHRS7, DHX30, DHX34, DHX8, DHX9, DIAPH3, DIPK2A, DKC1, DLEU7, DLGAP5, DNA2, DNAJB14, DNAJB5, DNAJC12, DNAJC9, DNMT1, DNMT3B, DOLPP1, DONSON, DOT1L, DPF1, DPH2, DPM2, DPYSL4, DSCC1, DSN1, DTL, DUS3L, DUSP22, DUSP3, DVL2, DVL3, DYNC2I2, DYNC2LI1, E2F1, E2F2, E2F3, E2F7, E2F8, E4F1, EBF4, EBP, ECT2, EDC3, EDC4, EEFSEC, EFNA2, EFNB1, EFR3A, EHMT1, EHMT2, EIF3B, EIF4A2, EIF4EBP1, ELAVL1, ELL2, ELN, EMB, EME1, EMILIN3, ENDOU, ENTR1, EPHB2, EPS15, ERCC6L, ERLEC1, ERMAP, ESCO2, ESPL1, EWSR1, EXO1, EXOSC2, EXOSC9, EZH2, FAH, FAM110A, FAM111B, FAM171A2, FAM174A, FAM89B, FANCA, FANCB, FANCC, FANCD2, FANCE, FANCG, FANCI, FANCM, FASTKD4, FBL, FBN3, FBXL17, FBXL3, FBXL6, FBXO43, FBXO46, FBXO5, FEN1, FEZ2, FGD1, FGF1, FGFR1OP2, FHIP2A, FIGNL1, FIRRM, FIZ1, FNDC3A, FNDC8, FOXD3, FOXK2, FOXM1, FOXN4, FPGS, FUS, FYRD1, GANAB, GAS2L3, GATAD2B, GCC2, GDE1, GEMIN4, GEN1, GFER, GFRA3, GGH, GHITM, GIMAP4, GIMAP5, GIMAP6, GIMAP7, GINS1, GINS2, GINS3, GINS4, GIPC2, GJC1, GLCCI1, GLE1, GLI4, GLIS2, GLRX, GLS, GLUL, GMEB2, GMPS, GNG10, GNG4, GNL2, GOLM2, GPC2, GPR160, GPR161, GPSM1, GPSM2, GRB2, GRK6, GRSF1, GTF2IRD1, GTF3C5, GTPBP3, GTSE1, H1-10, H2AC16, H2AC17, H2AX, H2AZ1, H2AZ2, H2BC9, H3C14, H3C2, H3C3, H3C7, H4C1, HADHB, HASPIN, HAUS5, HAUS6, HAUS7, HAUS8, HCFC1, HCN3, HDAC2, HELLS, HEPH, HERC4, HERPUD1, HHEX, HIGD1A, HIRIP3, HJURP, HMGB2, HMGB3, HMGN1, HMGN2, HMMR, HNRNPA0, HNRNPA2B1, HNRNPA3, HNRNPAB, HNRNPD, HNRNPH1, HNRNPK, HNRNPL, HNRNPM, HNRNPR, HNRNPU, HNRNPUL1, HROB, HSD11B1, HSD11B2, HSF1, HTR7, HUNK, IDH2, IDH3A, IDS, IGSF9, IL18R1, IL1A, ILF3, INAVA, INCENP, INSM1, INTS11, INTS15, INTS4, INTS5, INTS7, IPCEF1, IPO9, IQCC, IQGAP3, IRAG2, IRAK3, IRF8, ISCU, ITGAV, ITM2B, ITPR1, ITPRIPL1, ITSN2, JAZF1, KCNAB3, KCNMA1, KCTD12, KCTD15, KCTD5, KDM1A, KDM2B, KDM4D, KHDRBS1, KHSRP, KIAA1958, KIF11, KIF14, KIF15, KIF18A, KIF18B, KIF20A, KIF22, KIF23, KIF24, KIF2C, KIF4A, KIF4B, KIFC1, KLHL2, KNTC1, KPNA2, KRI1, LACTB, LAS1L, LBX1, LEPR, LEPROT, LHX2, LHX5, LIG1, LIG3, LIMD1, LIN9, LIPC, LMBRD1, LMNB1, LMNB2, LRFN4, LRRC14, LRRC26, LRRC45, LRRC59, LRRFIP1, LRWD1, LY75, LYSMD2, LYVE1, MAD1L1, MAD2L1, MAD2L2, MAGED4B, MAML1, MAP3K8, MAP9, MAPK7, MAPRE1, MARCKSL1, MAST2, MASTL, MAZ, MB, MBD3, MBNL1, MBNL2, MCFD2, MCM10, MCM2, MCM3, MCM4, MCM5, MCM6, MCM7, MCM8, MDC1, MED24, MEF2A, MEF2C, MELK, MEN1, MEPCE, MEX3A, MEX3D, MFAP3L, MGAT4A, MKI67, MKRN3, MMP15, MND1, MNX1, MPP1, MRO, MRPL35, MRTFB, MSH2, MSH5, MSH6, MSI1, MSRB3, MTA2, MTF2, MTHFD1, MTIF3, MTMR6, MUTYH, MXD3, MXRA7, MYB, MYBL1, MYBL2, MYCN, MYO19, N4BP2L1, NAA40, NASP, NCAPD2, NCAPD3, NCAPG, NCAPG2, NCAPH, NCAPH2, NCBP1, NCEH1, NCOA5, NCOA6, NCOA7, NDC80, NDFIP2, NDOR1, NEIL3, NEK2, NEURL1B, NEUROD4, NFIB, NFYC, NHLH1, NIPAL2, NKIRAS2, NLE1, NME5, NOC2L, NOC4L, NONO, NOP14, NOP56, NOTCH1, NPTN, NRBF2, NRF1, NRM, NSD2, NT5DC2, NT5M, NUBP2, NUDT1, NUF2, NUP155, NUP188, NUP205, NUP210, NUP62, NUP85, NUP93, NUSAP1, NVL, OAT, OCIAD1, ODC1, ODF2, OIP5, ONECUT2, OR2B6, OSTF1, OXR1, P2RY12, P2RY13, PAFAH1B3, PAK4, PAQR4, PARP1, PASK, PATZ1, PAXIP1, PAXX, PBK, PBX4, PCDHB8, PCGF2, PCGF5, PCLAF, PCMTD1, PCNA, PCYOX1, PDAP1, PEBP1, PEX11B, PFAS, PHACTR4, PHF11, PHF13, PHF19, PHF2, PHTF2, PIAS4, PIF1, PIGW, PIK3IP1, PIK3R2, PIMREG, PIP4P2, PKMYT1, PKN3, PLCXD1, PLEKHB2, PLEKHG2, PLEKHH3, PLK1, PLK4, PLXNA3, POC1A, PODXL2, POLA1, POLA2, POLD1, POLD2, POLD3, POLE, POLE2, POLQ, POLR2D, POLR3D, POP1, PPM1D, PPM1G, PPP1R14B, PPP3CA, PPP3CB, PRC1, PREPL, PRIM1, PRIM2, PRKACB, PRKAR1A, PRKCD, PRKDC, PRMT6, PRNP, PRPF38A, PRPF4, PRPF6, PRR11, PRR13, PRR14, PRR19, PRR3, PSIP1, PSMC3IP, PTBP1, PTCD1, PTEN, PTK7, PTOV1, PTPRS, PTTG1, PYCR1, PYGO2, PYROXD1, QSOX2, RAB11FIP1, RAB18, RAB1A, RAB5B, RABGAP1L, RAC3, RACGAP1, RAD51, RAD51AP1, RAD54B, RAD54L, RAD9A, RADIL, RAF1, RALB, RALY, RANBP1, RASSF5, RAVER1, RB1, RBBP4, RBBP8, RBL1, RBM10, RBM12, RBM12B, RBM14, RBM15, RBM15B, RBM4, RBMX, RCBTB1, RCC1, RCC2, RCE1, RCOR2, RDM1, RECQL4, REEP5, REPIN1, REXO4, RFC2, RFC3, RFC4, RFC5, RFWD3, RGL1, RGS18, RHOT2, RILPL2, RMI1, RNASE3, RNASEH2A, RNF122, RNF26, RNF6, RNPS1, RPUSD1, RRM1, RRM2, RRM2B, RRP1, RRP1B, RRP9, RTEL1, RTKN2, RTN4, RUMY1, RUMY2, RUMY4, RUVBL1, SAAL1, SAC3D1, SACK1D, SACM1L, SAE1, SALL3, SAMD1, SAMD10, SAP130, SARM1, SASS6, SBK1, SCARF2, SCLT1, SCLY, SCMH1, SCML2, SCOC, SCRIB, SEC62, SEMA5B, SEMA6C, SENP1, SEPHS1, SERINC1, SERINC3, SERPINB1, SERPINB7, SERPINB9, SET, SETD7, SETDB1, SETDB2, SF1, SF3A2, SF3B3, SF3B4, SFMBT1, SFPQ, SFT2D3, SGMS1, SGPP1, SGTB, SH2B2, SH3BP4, SHCBP1, SHOC2, SIGMAR1, SIRT6, SKA1, SKA3, SKP1, SKP2, SLBP, SLC11A2, SLC19A1, SLC25A10, SLC25A12, SLC25A13, SLC25A30, SLC46A2, SLC9A9, SMARCA4, SMARCB1, SMARCC1, SMARCD1, SMC1A, SMC2, SMC4, SMPD4, SNCA, SNRNP200, SNRPA, SNRPB, SOX11, SOX12, SOX4, SP100, SPAG5, SPART, SPC24, SPC25, SPIN4, SPINDOC, SPINT2, SPIRE2, SPNS1, SPRYD3, SPSB4, SRM, SRPK1, SRRM5, SRRT, SSRP1, STIL, STN1, STRN4, STX12, STX7, SUCLA2, SUV39H1, SUV39H2, SUZ12, SYCE2, SYNPO2, SYTL2, TACC1, TACC3, TAF4, TAF6, TBCD, TBK1, TBL3, TCF19, TCF3, TDP1, TDP2, TEDC1, TEDC2, TELO2, TESK1, TEX10, TFAP4, THOC6, THOP1, TIGD3, TIGD5, TIMELESS, TK1, TM2D2, TM6SF1, TMEM131L, TMEM135, TMEM167B, TMEM192, TMEM198, TMEM201, TMEM39B, TMEM79, TMEM97, TMPO, TMT1A, TNFSF12, TNRC18, TOE1, TOMM40, TOP2A, TOP3A, TOP3B, TOPBP1, TP73, TPRG1L, TPX2, TRA2B, TRAF2, TRAF4, TRAF7, TRAIP, TRIM11, TRIM24, TRIM27, TRIM28, TRIM38, TRIM45, TRIP13, TRMT6, TROAP, TRPM2, TTC39A, TTK, TUBB, TUBG1, TUT1, TYMS, U2AF1, U2AF2, UBAP2, UBAP2L, UBE2B, UBE2C, UBE2I, UBE2S, UBE2T, UBTF, UCK1, UCK2, UFM1, UGP2, UHRF1, UNCX, UNK, UPP2, UQCRB, URB2, USH1G, USO1, USP1, USP13, USP15, USP21, USP25, USP37, USP42, VAMP4, VARS1, VASH2, VPS16, VPS37B, VRK1, VSIR, WASHC4, WBP4, WDHD1, WDR11, WDR18, WDR4, WDR5, WDR62, WDR76, WRAP53, XAB2, XKR5, XPO5, XRCC1, XRCC2, XRCC3, XRCC5, YBX1, YPEL2, YPEL5, ZBTB12, ZBTB17, ZBTB35, ZBTB38, ZBTB5, ZBTB8A, ZBTB8B, ZBTB9, ZC3H18, ZC3H3, ZC3H4, ZCCHC3, ZFAT, ZFTA, ZIK1, ZMYND19, ZNF16, ZNF205, ZNF212, ZNF213, ZNF250, ZNF267, ZNF282, ZNF286A, ZNF3, ZNF300, ZNF311, ZNF341, ZNF346, ZNF362, ZNF367, ZNF408, ZNF428, ZNF473, ZNF48, ZNF548, ZNF598, ZNF620, ZNF628, ZNF668, ZNF672, ZNF682, ZNF687, ZNF696, ZNF71, ZNF74, ZNF764, ZNF768, ZNF775, ZNF837, ZSCAN22, ZSWIM4, ZWILCH, ZWINT
